Source: Rummagene, which extracts columns of genes from supplementary tables. Genes are given as human symbols even where the study used another organism, and not in the table's order.

Genes (15): CDK6 HDAC1 CDC23 CDKN1B CDKN2D SMAD3 RBL2 ANAPC11 CDC25B TGFB2 BUB3 RB1 GSK3B CCNE1 RAD21
Column: bjc2013122a.nxml--Symbol
Caption: HDAC1, CDC25B, CDC23 and BUB3 were upregulated in cancer tissues compared with normal epithelia (**Table 4**)  Expression levels of 15 genes downregulated by miR-874 in ‘cell cycle' pathway (GSE9844)CCNE1HDAC1CDC25BCDC23CDK6CDKN1BRAD21RBL2GSK3BTGFB2BUB3ANAPC11RB1SMAD3CDKN2D

Paper: PMC3668462
